Gene lists read by software from the paper's tables and supplementary files (Rummagene). Names were converted to human gene symbols, whatever the organism studied; row order is not kept.

Genes (7): FOXP3, CD8A, CD207, CD163, ITGAE, MPO, CD4
Column: EXD-31-1136-s001.docx-1-Marker
Caption: been explained in detail elsewhere. 18 Demographics and biopsy locations are seen in Table **S1**  Fig S1. Segmentation and quantitative staining measurements from non‐lesional (NL) and lesional (LS) skin before Dead Sea climatotherapy (DSC), LS skin at end of treatment (EOT), and LS skin at relapse. A, Example of the segmentation of epidermis (epi) and dermis and measurement of the epidermal (epi) length. The area 400 µm below the ventral part of the epidermis was automatically defined as the dermis. B–D, Cluster of differentiation (CD)3+, CD4+, and CD8+ T cell quantities in the epidermis. E–G, CD3+, CD4+, and CD8+ T cell quantities in the dermis. Median ± interquartile range are shown. Kruskal‐Wallis one‐way analysis of variance on ranks with post hoc Dunn's. ***p < 0.001, **p < 0.01, *p < 0.05. Size bar = 100 µm. †, CD, cluster of differentiation; DSC, Dead Sea climatotherapy; EOT, end of treatment; Epi, epidermal; LS, lesional; NL, non‐lesional. Fig S2. Quantitative staining measurements from non‐lesional (NL) and lesional (LS) skin from before Dead Sea climatotherapy (DSC), at end of treatment (EOT) and at relapse divided into the epidermal (epi) and dermal stained area. A–F, CD11c+, MPO+, CD207+, CD103+, CD163+, and FOXP3+ cell quantities in the epidermis. G–L, CD11c+, MPO+, CD103+, CD207+, CD163+, and FOXP3+ cell quantities in the dermis. Median ± interquartile range is shown. Kruskal‐Wallis one‐way analysis of variance on ranks with post hoc Dunn's. ***p < 0.001, **p < 0.01, *p < 0.05. †, CD, cluster of differentiation; DSC, Dead Sea climatotherapy; EOT, end of treatment; Epi, epidermal; FOXP3, forkhead box P3; LS, lesional; MPO, myeloperoxidase; NL, non‐lesional. Fig S3. Bar graph representing the Spearman's rank correlation coefficient of total, epidermal and dermal cell quantities and psoriasis area and severity index (PASI). A–C, Total, epidermal, and dermal cell quantities and PASI at baseline. D–F, Total, epidermal, and dermal cell quantities and PASI at end of treatment (EOT). G–I, Total, epidermal, and dermal cell quantities and PASI at relapse. Only significant p‐values are shown. †, CD, cluster of differentiation; EOT, end of treatment; FOXP3, forkhead box P3; MPO, myeloperoxidase. Fig S4. Blood samples taken before Dead Sea climatotherapy (DSC), at end of treatment (EOT), and additionally at relapse. A, Cholesterol. B, C‐reactive protein. C, Glucose. D, Haemoglobin A1c (HBA1c). E, Triglyceride. Mean ± standard deviation or median ± interquartile range is shown. Mixed model analyses with post hoc Tukey's or Kruskal‐Wallis one‐way analysis of variance on ranks with post hoc Dunn's showed no significant differences between the different visits. Tab S1. Patient demographics and biopsy site locations. †, EOT, End of treatment; PASI, Psoriasis Area and Severity Index. Tab S2. List of antibodies used for immunohistochemistry. †, CD, cluster of differentiation; FOXP3, forkhead box P3; MPO, myeloperoxidase; RRID, research resource ident [...]

Paper: PMC9541097
